Gene lists read by software from the paper's tables and supplementary files (Rummagene). Names were converted to human gene symbols, whatever the organism studied; row order is not kept.

Genes (12): RAB32, RAB39A, RAB15, RAB21, RAB5A, RAB37, RAB13, RAB17, RAB25, RAB23, RAB20, RAB35
Column: fonc-15-1513360.nxml-Table_1-Protein

Paper: PMC11974252
